Paper: PMC6461937
Gene lists read by software from the paper's tables and supplementary files (Rummagene). Names were converted to human gene symbols, whatever the organism studied; row order is not kept.

Column: 41416_2019_396_MOESM3_ESM.docx-0-Gene
Caption: real-time PCR; ACTB, GAPDH and PPIA were used as reference genes (see Supplementary Table **2**)  Suppl. Table 2
Genes (5): GAPDH, PPIA, APLNR, ACTB, APLN
